Paper: PMC7477506
Source: Rummagene, which extracts columns of genes from supplementary tables. Genes are given as human symbols even where the study used another organism, and not in the table's order.

Column: JDI-11-1307-s002.docx-1-ID
Caption: the 2−△△ C t method 21 . The primer sequences a listed in Table **S1**  Table S1 | Primer sequences Table S2 | List of differentially expressed messenger ribonucleic acids Table S3 | Gene Ontology analysis of differentially expressed messenger ribonucleic acids Table S4 | List of differentially expressed non‐coding ribonucleic acids Table S5 | Expression levels of differentially expressed non‐coding ribonucleic acids Table S6 | Gene Ontology and Kyoto Encyclopedia of Genes and Genomes analysis of differentially expressed long non‐coding ribonucleic acids Table S7 | Gene Ontology and Kyoto Encyclopedia of Genes and Genomes analysis of differentially expressed circular ribonucleic acids  Click here for additional data file
Genes (76): PCDHGB2, CPE, PKP1, ZFP2, TTPA, CA4, OXCT1, MCOLN3, TRIM52, FCN1, IFIT1B, THSD7B, DAG1, ADGRE2, ANK1, JRK, GABRA3, SPESP1, CCL28, TMEM74B, MXRA5, LPAR6, HBM, ANGPT2, FGF1, BMP4, SOHLH2, SLC4A1, LEPROTL1, EPB42, PARPBP, ISY1-RAB43, CENPB, HRH1, HES4, MAP3K7CL, TMEM79, OVCH2, GLRB, CDKN1A, TMCC2, ZNF596, CXCR1, FCN3, CMTM1, CLDN12, TMPRSS2, SLC28A1, GABRB3, TAS2R30, TENT5C, GPIHBP1, ACCS, MAP1LC3C, ABCA12, MEFV, NUDT4, TSPAN14, PCDHGA2, ALAS2, SLITRK6, GPER1, LPL, CPXM2, KIF26B, GRID1, NLRP10, BOK, CXCR2, KCNJ16, HCAR1, SLC2A12, KRT15, AMIGO1, ELOVL4, NTRK2

Column: JDI-11-1307-s002.docx-1-Symbol
Genes (80): SPESP1, MCOLN3, MXRA5, FCN3, PCDHGB2, TMEM74B, NLRP10, ELOVL4, ARHGAP42, TAS2R30, DAG1, HCAR1, PKP1, GLRB, ACCS, CXCR2, TMPRSS2, PARPBP, CDKN1A, KRT15, MAP1LC3C, ANGPT2, CMTM1, ANK1, SLC2A12, FGF1, LPAR6, CENPB, LEPROTL1, KIF26B, NUDT4, EPB42, BMP4, GABRB3, ISY1-RAB43, HBM, SLITRK6, HES4, LPL, NTRK2, CPXM2, CPE, OXCT1, FCN1, CA4, GABRA3, KCNJ16, TENT5C, TMEM79, IFIT1B, ABCA12, ZNF596, TMCC2, TSPAN14, TRIM52, GPER1, JRK, ADGRE2, RGL2, MAP3K7CL, CXCR1, AMIGO1, ZFP2, THSD7B, PCDHGA2, SLC4A1, SOHLH2, MEFV, ALAS2, CCL28, BOK, HLA-B, GPIHBP1, GRID1, ABCF1, CLDN12, SLC28A1, OVCH2, TTPA, HRH1
